Gene lists read by software from the paper's tables and supplementary files (Rummagene). Names were converted to human gene symbols, whatever the organism studied; row order is not kept.

Genes (867): ACKR1, SOAT2, PCDH12, POU3F4, SPP2, CPXM1, PCDHGB4, ST6GAL1, ZNF540, FOXB1, LTC4S, SLC32A1, SHANK2, ID4, PENK, TCF15, PALM2AKAP2, NGF, DCC, HDAC9, EDNRB, CYP3A43, KCNC4, SPON1, SLC25A10, CAV1, FUT2, H1-1, NEUROG1, XCL1, MPO, FBXW10, PAK5, HAND1, VSTM4, CDKN2B, STAC2, TLX3, BPI, NPR3, HOXA9, CDH5, CCDC178, C5AR2, GATAD2B, PRSS1, KCNAB2, SCRT1, FNDC7, PRAP1, PDCD1LG2, ABCC8, SNCA, PLSCR4, PROX1, KLHL1, MYH1, PABPC5, FAM89A, ENPP2, TMEFF1, ARHGEF7, ASB8, ACADL, STAR, GLIPR1, HOXD9, HAPLN4, CXCR2, SP2, ACSL6, BCHE, EGFL6, CLEC4C, PRG3, MFAP4, LAMA2, RBP1, PTPRR, SYT6, ZNF454, IQCF2, CD1D, BMP2, MYH4, KISS1, TSPAN18, IZUMO1, SALL3, SYN2, ISLR, SPATA20, POU3F1, EMILIN1, HOXA4, MAMDC2, RLBP1, DDR2, TNFSF9, KCNK10, COL14A1, HYAL2, PRB4, LGALS3BP, HSD17B13, EOMES, THRSP, APCS, FAM222A, DNAJC6, CFAP107, ITGB1BP1, GHDC, GIPC2, PGLYRP3, BCAS1, SOX11, IL1B, POU4F3, FBN1, GSDME, HYI, GRB10, HBA2, ADRA1D, TMEFF2, ST8SIA2, TAT, NR2E1, PREX1, ZNF445, CARD9, ACVRL1, FBXO6, ZNF677, RASSF2, GJA5, EYA4, HLA-G, PDPN, KCNJ2, LRRC3, FCRL3, PTPRN2, CRH, PDGFRA, AGPAT2, RRAD, CTNNAL1, NEBL, SCNN1B, COL6A3, CORIN, SLC8A2, CR1, PHLDA1, POU4F2, SPDEF, TCF21, ZNF560, RERG, DDAH2, TACR2, IZUMO2, ATP8B1, FLRT2, EBF3, NKX6-1, PRKAR1B, RANBP1, PCOLCE, TSPAN16, MUC1, MPI, MNX1, CDK14, MERTK, PCDHGA12, RASGRP3, ALX4, GBP6, SLC5A7, MSC, EPHA10, SLC9A3, CDH6, DYDC1, PRTN3, ACTC1, SIX6, IGF2BP1, IGFBP7, AJAP1, EBF1, SLAMF8, LIMD2, KCNH8, CD1B, ZNF280B, ARAP3, TNNC1, DEFB105A, TOM1L1, BCOR, ANKRD45, CCL11, SLC2A5, LRRTM1, ADCYAP1, PAQR6, P2RX7, GJD2, OLFML2A, DMRT1, ABO, PDE1C, LRFN5, ATP8A2, CATSPERT, KCNA3, TMPRSS6, NEFM, ETS1, MGMT, PAX3, FCER2, CYP4B1, TRIM38, CTSS, LHX1, ADAM23, IRF4, KRT72, BHLHE22, CBX2, CD8A, SLC18A3, PLAGL1, CCDC8, KRT19, SST, HOXA7, TAS2R13, SLC43A3, PGRMC1, PTGDR, EGR4, PPP1CC, PODN, COL1A2, DZIP1, FOLR1, NCAM1, RASSF1, IRAG1, IFNL3, CLIP4, SOX8, SLC18A2, CHST3, GCM2, ZAR1, FGFR1, NT5C1A, LAMA1, CCL13, FUT1, CASP10, CCDC80, C14orf39, MBTD1, SERPINB12, IL1A, CSDC2, BICRAL, GPC2, PYGM, CYP24A1, DLX1, CCND2, NUMA1, FGF14, CCK, STC2, SRC, PTPRO, NKX6-2, SOX21, POPDC2, ATP4A, ANKDD1A, CRB2, CIDEA, CGB2, BCAN, ACVR1, ADORA2A, LAMA3, UNC80, CYP11B1, RGPD5, MEP1A, IFFO1, LEP, HTATIP2, SFRP4, ST6GAL2, FSCN1, TRIM29, STX1B, PTF1A, EFS, AHSP, GCSAM, CCND1, TCL1A, SLC22A3, FGF2, RGS17, MAGEA2B, TRIP10, PIERCE1, CHL1, BARHL2, FAM107B, KCNH7, SLC6A1, TFPI, POPDC1, HAMP, KCNAB3, CLDN15, FOXE3, HPX, NNMT, C22orf23, GLT1D1, ACOT12, HPSE2, SOX7, WRAP73, MYO16, PCDHB15, CASP1, ENPEP, ZNF662, CHGB, FUT5, FLT4, KRT4, LRRC15, GRIA1, KCNE3, SCGB2A2, PHF20, CUBN, HPD, THBS4, PREX2, C1orf35, ZNF502, L3MBTL4, GUCY2D, UTF1, IL20, INHBC, NBPF15, HSD17B6, COL11A2, TXNDC15, HOXD4, BCL2, NOVA2, SYCP1, FEZF2, FES, DRD5, SPAG6, HHATL, PIK3C2A, SPOCK1, NAV3, BNIP3, TRPM8, DYRK3, SOSTDC1, LDHAL6A, RFTN2, FERD3L, LIN28A, CLEC4G, HOXA1, RAP1A, CX3CL1, KCNK12, GSX1, CHODL, TRPM3, TAC1, PGM5, VWC2, SCG5, CHST2, SH3TC2, TM9SF4, HAND2, GPLD1, SPACA3, ADRB3, FZD10, TMEM71, LHCGR, TOB1, CDO1, PTPN20, ACOT11, CPA1, BMP3, SOX14, MALL, PLPPR4, PRX, MLXIP, GSTP1, SLC29A1, LRRC32, TMC2, DGKI, SFRP1, PRDM14, GRIA4, TANK, FCER1A, EGFR, NFASC, RELN, MCF2L2, CXCL12, UCHL1, IGF1, LRRN3, IARS2, POU3F3, KIT, TOX2, ZKSCAN7, CALCRL, RASGRF1, UGT3A1, PKD2, GBX2, FOXL2, NRSN1, TRDMT1, CFAP44, PTGS2, ADAMTSL1, CNTN1, VIPR2, ST8SIA5, GABRD, SIM1, CPXM2, CD300LB, LYN, PRDM16, TAGLN, AIM2, HSPA2, SOX10, FBXL22, ZNF514, KCNQ2, BTG3, LCT, ADAMTS2, CHRDL2, STEAP4, CLDN19, MTNR1B, PLEKHA4, SCTR, SNX33, TICAM1, EGLN1, PRSS55, SLC38A4, GAD2, CNIH3, HSD17B14, FOXG1, CYSLTR1, CYGB, PAX5, DEFA1, ACTN2, ABCG2, ZNF541, RPH3AL, SLC2A2, CDKN2A, KCNA1, CMTM5, RSPO2, KCNC3, FFAR2, KCNT2, POU4F1, MYOD1, RUNX1T1, PRAC1, NETO1, PRLHR, RXFP4, SGCD, EDN3, DOK5, CIMAP2, SLC34A2, NEUROD1, PSKH2, MME, RIMS3, NSG1, ADAP2, SPARCL1, TAFA4, GPR12, LIME1, PXDC1, FBXO17, CCL1, SCG3, NOX4, CNRIP1, SOX2, HCN2, RAB37, FAM174C, SFRP2, B3GNT5, FAM167B, EXTL1, ACER1, RPRM, TCERG1L, RECK, ALKAL1, LHX3, RIMBP2, ZFP42, SOX17, NEUROD2, LCP1, CD40, CAVIN2, ACTL6B, HBQ1, SRI, IGF2, GATA4, DCST2, EIF5A2, PRRX1, THPO, ISL1, SYDE1, APCDD1, IL22RA2, ZNF266, CRHR2, AQP5, PAQR9, EPHA5, SRARP, TGFBR1, KL, CPT1B, TACR3, ALDH1A2, LEFTY2, MIA, FSHB, SNORC, NID2, TMEM45B, HS3ST2, COL5A1, MIA2, FAM193A, PITPNM2, KRTAP1-1, MKX, SLC13A5, PRSS3, BHMT, NPTX2, VOPP1, PDE4B, CADPS, MOXD1, SCARF2, MAS1, DIO3, MAGI2, CHST4, DNAJC5B, CRMP1, GNG4, GRM7, SYNDIG1, CRYAB, HOXA5, LRRFIP1, CYYR1, S100A3, C22orf31, ADAM12, SLC7A3, EML1, HDC, ALK, PDE9A, PPP1R14C, DPYSL4, CARD11, MB, DCAF12L1, GALNT17, PRG2, TRIM65, TRH, WT1, PCSK1, OR2S2, CPNE8, GRM6, GSC2, ACTA1, PHACTR3, ZNF22, PRKCB, KIF12, NTRK3, DOCK2, HLA-E, ANXA13, UNC5CL, SPATS1, SLC35F3, SLC30A3, DOCK3, TP73, RNASE3, REM1, KCNIP1, GRM1, TTLL3, NTF3, CD200, ZSCAN12, CD34, F7, TIMM10B, CKMT2, SIGLEC7, EVX1, P2RY11, CTLA4, LCAT, TXNRD2, SETBP1, WFIKKN2, SOX1, DLX5, GAS7, SPP1, RASSF5, DAB1, GYPC, SLC6A15, S100A12, PAX7, RIPK3, DGKG, CXCL17, PTPRN, ACTA2, TMEM204, KCNC1, CLTCL1, SERPING1, FOXQ1, KCNA4, ANGPTL2, TBX21, NOS1, CSAG2, CCDC60, ADRA2C, KCNQ1, KCNA2, EN1, CYTL1, SLIT2, WNT2, SERPINF2, DAPK1, STAC, GRIN3A, XDH, ONECUT2, CA3, DENND2D, PGC, HJV, DMBT1, PLA2G2A, SH2D4B, NPY, CALHM5, GGT5, DSC3, DEFB119, HCRTR2, SLC2A10, TFF1, DKK1, GJA10, CD163, GJB5, RNF220, GALR1, RAX, SERPINA12, FSBP, PLD5, TNFSF11, ZNF354C, FLI1, PPP1R17, HBA1, TNFSF18, UGT1A3, PSD, RYR2, LBX1, CRYGC, STON2, FAM107A, HAPLN3, UCN, COLEC11, BNC1, INA, CFH, SLC44A4, HOXD11, SDR16C5, DLK1, ERG, COX7A1, HOXB4, DSC1, HHIPL1, MOCS1, DLG5, IL11RA, FOXA2, PRR15L, LARP1, SLC25A34, GRP, ZNF177, MEOX2, HTR1B, CTSA, XPNPEP2, CLDN16, CPLX2, OPRM1, PAM, HS3ST3A1, CETN1, CDX2, KCND3, NKX2-2, KCNH4, PKIA, HLA-A, BRSK2, B3GALT1, FAM20A, UPK3B, RGS7, KCNB1, KRT32, HTR4, WFDC6, SLC4A11, ZFP41, SLC26A5, SCOC, SLC13A3, WFDC13, NDN, WNT7A, CHRNA7, SSUH2, PDE4DIP, SYNGR2, PRLR, GLP1R, SEMA3B, SLC2A14, DMRT2, GCNT4, RASGRF2, KRT16, MCEMP1, OR7A5, SLC6A13, FOXD3, UGT3A2, GABRB2, AP1G2, XAF1, COL6A2, IL23A, NEFH, QRFPR, KLK10, ABLIM1, SCN7A, DNM3, RARRES2, CBLN4, BDNF, KRTDAP, CNTNAP3, FSD1, C1S, TAL2, PCDH8, CXCL6, GNAS, HOXA11, PROCA1, COL5A3, OLIG2, MRGPRX3, PDX1, SCN3B, PHYHIPL, FSTL1, FMO2, CAMK1G, GPR83, PKP1, GDNF, ARX, LIMS3, BCL11B, RTEL1, GPM6B, DNASE1L2, RUNX3
Column: emmm0003-0726-SD15.xls-GR5_vs_N-SYMBOL
Caption: and a ‘validation set’ of 125 samples (8 normal and 117 IDCs; Fig 1A; **Tables SI, SII and SXV**)

Genes (483): SYCP1, TAL2, SLC7A3, FMO2, GATAD2B, ACOT12, MYH1, SMAP1, GPLD1, HSPB8, NR2E1, CYP3A43, WT1, KCNJ2, C1QA, ISL1, DNAJC5B, REG1B, TANK, FAM107B, CLDN19, NETO1, CXCR2, NTF3, FUT5, LDHAL6A, SLC8A2, CDKN2B, ITGBL1, TM9SF4, ONECUT2, CRYAB, LYN, GPC2, CCDC80, SRARP, PRSS27, SLC19A1, TIGD2, RPH3AL, CTSA, STS, ZNF540, CLTCL1, SERPINA12, CCDC178, CLEC1A, BSCL2, PPEF1, FSBP, MRPS21, LCE3C, AIM2, CHST2, TXNRD2, FLG, ZNF177, HMGCL, STC2, IL1A, ETS1, DDR2, SOAT2, KCNE3, SIX6, CCL8, ZNF80, LCK, LY6D, GPM6B, KCNK18, CACNA1G, SCG5, ATP8A2, LRRC15, PDXK, POU4F1, CSAG2, CRYGC, SLC9C2, RECK, PENK, TACR2, TFF1, OR2W1, ABCA8, PCBP3, KRT19, TRIM49, AGPAT2, GLIPR1, ZNF454, CCDC181, LCE3D, LEFTY1, PGLYRP3, MUC1, ZNF677, GPR32, FSHB, NBPF15, ZNF366, TNFSF13B, HBQ1, THPO, SLC43A3, KISS1, CCL18, ATP8B1, EGLN1, WFDC13, PI15, CCND2, TNFSF18, CIMAP2, NPY, SLC24A2, FGF2, SRC, NCALD, CMTM5, SLC25A34, TAS2R13, NNMT, LCT, RANBP1, MAS1, CHST3, RGPD5, COG2, STAR, ARHGEF18, MERTK, CCND1, MTNR1B, EGFR, GNG4, TNFSF11, IGFALS, ACTA2, KIF12, SCOC, SPACA3, PSKH2, CD1B, BPI, B3GALT1, POU4F2, RAB4A, APC, ZNF532, ADRA2C, BICRAL, SPARC, PDPK1, GGT5, KCNA2, MLXIP, RNASE3, AQP3, UNC5CL, PROCA1, ENPEP, DPP6, FOXG1, MFAP4, LRRC3, SPRTN, CCDC8, ENPP2, HSPA2, ZNF560, SLC10A2, GCM2, YPEL4, PCDHGA12, CDKN1C, KCNH8, DMBT1, NRSN1, CFAP107, ANGPTL2, H1-1, GHDC, ARHGEF25, SPATA20, FUT2, RTEL1, IL11RA, DENND2D, ADIPOQ, SPDEF, RXFP4, LEFTY2, MAMDC2, ACKR1, BHMT, KL, PDCD1LG2, HDAC9, TMEM207, GABBR2, ABCG1, CD34, CSDC2, SGCD, CYRIA, P2RY11, NDRG2, IL1B, PTPRS, REG1A, PPP1CC, LY96, EML1, EVI2B, ATP4A, CKMT2, OR1G1, CATSPERT, CACNG3, PDE9A, PRKCB, KLF3, VTCN1, LTV1, TJP3, RHOJ, CASP1, MYO16, PRB4, SLC2A10, CR1, EXTL1, LHX1, PTPRO, ZSCAN12, NIBAN1, PLA2G2A, DNAH5, SLC25A10, DLX5, MAT1A, KRT32, SIGLEC7, PNLIPRP1, KIR3DL2, TECTA, CDH26, SLC2A5, HSD17B14, RELB, XDH, FAM222A, CLIP4, PIP, C22orf31, SSTR5, IL4I1, PARP12, PRKG2, IQCF2, KRTDAP, MYLK, CSTA, RIPK3, PKIA, IL20RA, MBTD1, ATP10A, SSUH2, OPCML, NOX4, LMO3, MYOZ3, ATP4B, CXCL17, GATA4, DDC, RBP1, TNNC1, PTGDR, INPP5B, FAM193A, DAB1, SST, POPDC2, CDH5, CD96, HOXD11, SLC2A14, EVX1, ANXA9, TP73, DEFB119, PRSS55, SLC4A11, SERPINB12, CXCL6, SOX10, KRT4, HOXA11, KCNA3, BCHE, TBX19, ACOT11, PCDH12, PXDC1, GJA5, KCNH7, CASP2, SPAG6, UBD, FOXA2, FBXL22, COL11A2, IARS2, BNC1, CSRNP1, LRRFIP1, RASGRP3, GJA10, HOXD9, FSTL1, SPINK2, KCNA4, PDPN, C22orf23, LRRN2, RFTN2, MAPK4, APCS, GJB5, DDAH2, SCRG1, HDC, VOPP1, TSPAN16, GBP1, GML, MSC, ECM1, IL20, NEFM, PRR3, FOLR1, NUMA1, NOTCH4, PRSS2, ART3, SH3TC2, APCDD1, CUEDC1, LAMA2, MED21, NEBL, F7, KCND3, EOMES, OR5V1, MTARC1, TRIP10, ISLR, DNM3, SLC2A2, TCL1A, HYI, GYPC, NLRP10, MYO1A, MSH3, ZKSCAN7, CHI3L1, CALN1, PLD5, SPRR2D, CD9, ACTL6B, POU4F3, DEFA1, ASB16, MAGI2, GPD2, ACOT8, EPHA5, PTPRN2, MYT1, FCRL3, PITPNM2, TMPRSS6, ADORA2A, SERPING1, ADORA1, IRAG1, RAP1A, FGF6, PRX, OLFML2A, CCL11, FGFR1, DNTTIP2, TXNDC15, GIPR, OPRM1, TRDMT1, TBX2, S100A3, HYAL2, IL23A, CTNNAL1, SIGLEC9, CARD9, MNX1, VWC2, FGD4, ANKDD1A, IHH, SPP2, AKR7A3, KLHL21, CFH, PCDH8, KCNJ11, UGT3A1, FNDC7, IVL, CDX2, TNFRSF1B, CDK14, SLC44A4, ZNF445, HOXA4, CLDN15, FLT4, FEZ1, MRGPRF, REG3A, CLDN8, CDO1, DISP1, SPARCL1, OR2S2, BNIPL, ACVR1, CPA1, LTC4S, LYPD5, DEFB118, IZUMO2, CDKN2A, MEP1A, PAQR4, FSD1, SCN7A, LIMS3, PRG3, RIMBP2, CYSLTR1, REEP6, CLEC4C, GJD2, CA3, CAVIN2, LRRN3, LGALS3BP, COL1A2, STXBP2, OR1F1, SRI, ZNF660, MMP2, ZNF662, LAMC2, REG3G, SPMIP8, CYP11B1, CSGALNACT1, SULT1C2, C1QB, GRIK5, PREX1, AHSP, EBF1
Column: emmm0003-0726-SD15.xls-GR6_vs_N-SYMBOL
Caption: and a ‘validation set’ of 125 samples (8 normal and 117 IDCs; Fig 1A; **Tables SI, SII and SXV**)

Genes (2179): XAGE5, DPH1, GPR180, IFNA8, CHI3L2, KRTAP13-3, KCNN3, SERPINB7, TSPYL5, LRRTM1, REM1, TNFAIP8, ZDHHC11, NLRP6, NMNAT3, CD93, CADPS, GGT6, CSMD3, ZHX3, FYB1, RTP3, ITGB7, COL11A1, MSX1, CCDC8, ZNF280B, STS, LYNX1, SRC, CALN1, CHL1, FOXF2, RIC3, ADGRB1, SPATC1L, FGF17, TCERG1L, GCSAM, BARHL2, SLC52A3, PAX9, SPON1, LDHAL6A, TMC6, EPO, AKR1C4, GDF7, CNOT6, RFFL, ZNF541, CHST2, SYT6, CD300C, GLIPR1, PF4V1, SHANK1, TRH, PDYN, SST, PRG3, ITGB1BP1, RGS1, CRB2, EVX1, CRISP2, NOL10, SLC6A13, PCDHA9, HAVCR2, TMEM71, PLCB2, SNCAIP, SPRR4, SLC6A6, DDAH2, LYPD5, LCE1F, NGB, HOXA2, PRKG2, PAX4, TMEM40, LIMS3, IRF4, LY75, COL6A2, SERPINB9, IL18, LHCGR, PITX2, ZFP41, EPHX3, WNT16, KCTD14, FCRL4, GJD2, ST6GALNAC3, FADS2, MAGI2, FBXO39, HTR7, SNN, IGLL1, SPESP1, ST6GAL2, TGFBR1, CDK14, KRT72, RIMS3, GBP1, KCNA4, TCL1A, GREB1, SYDE1, MFAP4, POU4F1, EML1, ABTB1, FLVCR2, CR1, CST2, BDNF, NLRP12, TCEA2, CLEC4G, RAD51C, GFI1, FETUB, CD28, IZUMO2, CLDN8, KCNA3, NR2E1, DES, CES1, ANGPTL2, SCARA3, C7orf33, MGMT, LCE5A, ASPA, TMEM59L, TF, CYYR1, FGD4, IRAG1, GPR32, ECM1, ATP4A, OR7C1, CDK3, CABP5, TIMP4, GSTM1, SLC4A11, DYDC1, NEUROD1, MAMDC2, PCP4, EYA4, FAP, TCN2, VOPP1, NOVA2, BRS3, SCARF2, SALL3, JPH4, AIM2, STON2, GSTM5, REG3A, CYSLTR1, LRRC17, EBF1, CD33, DLEC1, HTRA4, APC, PCDHGA12, GGT5, HLA-G, HAND2, AQP1, CASP2, CHN2, STAR, CA3, FEZF2, KRTAP1-1, HOXB4, EEF1A2, TNFRSF10D, FBN1, MC3R, HPX, PCDHGC4, CFH, GFRA3, KCNJ2, UBD, IFI16, RBP1, TTLL3, MYBL2, PHF20, WFIKKN1, LGALS12, RAD9B, SIGLEC9, TM4SF4, PLA2G1B, EVI2A, GYS2, PPP1R2, FAM167B, IL15RA, FLI1, CD96, FCER1A, P2RY10, IGF1, ACTN2, SLA, RPH3AL, H2BC3, IL20RA, ZNF264, DLK1, MKX, APBA2, SLIT2, SLC2A3, OLFM2, GNG4, B3GALT1, MAPRE3, FGF4, KLB, POU2F2, ADRA2B, MRGPRX1, PRKCQ, SV2A, HOXB6, SIPA1, SPRR2A, OBP2B, ZNF560, HOXB2, CTTNBP2, APOBEC3C, GALNT17, IRGC, GOT2, REG1B, PRMT8, SLC22A3, TSPAN16, CLDN9, PGLYRP1, BNIP3, HBQ1, LIN28A, PRR15L, S100A10, FES, ARHGAP15, VSX1, FGF5, SHOX2, NIPSNAP1, CDX2, VTCN1, MEP1A, EPHA5, IQCF2, KCNK18, SDCBP2, SEMA5A, MUC5B, NDST4, KCNH5, SYT5, CNTN4, MBNL1, SLX9, CCL13, COL3A1, CORIN, SOX10, MYO16, DPP4, SLC2A5, HSD17B14, HCN1, PTPN22, SCN4B, MAT1A, GPLD1, CCN4, MEST, DPPA2, TOM1L1, CCDC178, CACNG5, AP2A2, CABP2, CDKN2A, KCNS2, PRB4, SYNDIG1, SLC19A1, MEGF11, VSTM2L, HBZ, PCOLCE, PGLYRP3, SRARP, ZNF583, HSPBP1, PLD5, NEUROD6, ATXN10, KRTAP11-1, ALG13, DRD4, ATP8B1, INA, ESX1, LTC4S, KRT39, TMEM130, CCND1, PTK6, ACTA2, VAMP8, CD5L, CIMIP1, DKK1, PDCD1LG2, MORC1, MRGPRF, ATP10A, CYP2E1, DMP1, C2CD2, PSG3, PAQR9, ECM2, IL32, LAMA2, PHYHD1, NIBAN3, ADRA1D, DEFB105A, FAM43B, BLOC1S1, SLC44A4, CYP11B1, MNDA, GRIK5, MPO, GBGT1, ZNF540, DCAF12L1, TRPC1, MAPK4, BHMT, GPR26, CAVIN3, IFNL3, MERTK, MME, TRIM2, TRHDE, TYR, GRIK2, BNIPL, HBA1, C22orf31, TCF15, RNF220, THRSP, FAHD2A, TBX21, ACSS1, KCNK17, TNFSF8, ZNF660, CHAT, FGF23, HLA-E, NDUFS2, OR2L13, ADCY4, ENPEP, PIGR, HPD, PLEKHA6, GRB7, OR5P2, NEBL, DEFB118, VXN, SLC9C2, VNN2, MCF2, STC2, RUNX1, DRD1, CLSTN2, RTEL1, CHRNA4, GABRR1, PSEN2, SFRP1, HS3ST2, NR5A2, CXCR2, ROBO4, BSCL2, KIF17, FLT4, CDH8, MCEMP1, NTNG2, SCARA5, SGCG, GPR6, FMNL1, SLC16A12, KCNAB2, POU3F3, COL23A1, IL1RN, RASGRF2, IARS2, GPR55, PITX1, CTNNAL1, FGF22, NRN1, EGFL7, NRM, TCN1, MC4R, TBC1D21, GUCY2D, FURIN, KRT32, BATF, CPNE5, FLT1, PLAAT5, FSTL1, NPFFR2, P2RY13, CDKN1C, RFX4, DOCK2, CLEC4C, HOXD9, GRM6, UGT1A3, TNFRSF4, CD48, ARF5, XBP1, PHYHIP, CYBA, FUT5, KLHL1, ITGBL1, COL21A1, RIMS2, THPO, KCND3, CACNG3, COL16A1, A2M, PPEF1, ITGA4, FMR1NB, EPB41L3, CRP, WNT2, KLK2, HTR5A, CYP11B2, IFFO1, CTSA, TBX2, KRTAP19-2, PLCD1, CEBPG, GAL3ST3, GAMT, PGC, ANGPT1, NUP50, SLITRK4, PODXL2, SLC13A2, SLC7A2, BST2, S100A5, MRPS21, OR8B8, FGF19, CD300E, VHL, ADGRG5, PXDN, BCHE, TNFSF11, ODF2, CCL1, SLC25A34, TEAD1, FAM181A, SLAMF1, AP2S1, STX1B, UGT3A1, ADGRG7, GSC2, KRTAP20-1, SPP1, ONECUT2, CD86, CNR1, PHACTR3, PXDC1, TRPA1, KLHL34, FRK, IL20, PAK5, F2RL3, GNA13, CD8B, RBM15B, GDF10, POU3F1, PTPRS, CCL8, CNR2, ACSL6, NPBWR2, DEFB119, CRIM1, PLA2G3, SEMA4A, VCAM1, TOB1, PEG10, CD1C, GAS2, GRB10, CNTNAP3, AGAP1, RPE65, MAGEA2, DNASE1L3, GPR15, SPMIP8, CDH5, TMEM207, SPRR3, DNAJC6, PREX1, SPATA16, PDE1C, SPRTN, TRPC5, FAXDC2, LAMC2, CFAP45, CRB1, NBL1, TNFRSF10C, FOXS1, ST8SIA5, KL, WFIKKN2, LUZP4, NMBR, KCNA1, SLC38A4, DDC, MBD3, KIR3DL3, BNC1, COL6A3, PRKAR2B, RAB37, PTHLH, SORBS2, FAM163A, USH2A, GABRD, MLC1, SLC8A2, ULK2, GIPR, KIR2DL1, TFF2, EFNA2, PROK1, FAM193A, CYGB, PTH2R, ZKSCAN7, HAND1, NUMA1, RGPD5, NOS3, TLCD3B, AKR7A3, CCL28, PMEPA1, PDE4C, TRIM74, OR1E2, LY6K, SCG3, HENMT1, ACOT8, GABRA6, RALGDS, ARHGEF25, UBE3B, WDR72, LPA, PTPN20, DISP1, HTR1B, EFEMP1, POPDC2, CAPN2, CCK, CSGALNACT1, SCHIP1, CCR1, PRSS27, PSMD5, TSC22D3, PSD, MAS1, CCL18, SLC10A2, CMTM5, GRIA3, SOCS1, BPIFA1, GABBR2, AQP3, CD1D, MCAM, RERG, TRPM2, KCNT2, CTSE, CD38, MAGEA6, ACVR1, TAMALIN, SSX7, PPM1E, EPHA10, GFUS, TNFRSF8, PCDHGB7, AMBP, STXBP2, TFF1, SPATA20, CALCR, CDKN2B, DNTT, PREX2, CBLN4, FOXE1, MS4A3, VWC2, THBS4, PRX, CCDC181, PLEKHA4, KCNA2, GML, GPR143, NEFH, NKX6-1, PLSCR4, PEX11G, TAS2R1, THRB, TRIM65, MKRN3, DRC2, KIR3DL2, FAM131A, NAALAD2, PGAP4, CLDN11, KLHL36, BCAN, OR10A5, TCIM, GRIN1, CD300LG, ID4, NPR2, SIGLEC12, RUSC2, CSMD1, CASP4, TM6SF1, SPARCL1, GPR150, GCSAML, LILRB5, GPR25, GABRB1, PRSS50, NTF3, TAAR5, TRIM40, CD300LF, CSAG2, CLTB, XDH, DNAH5, KRTAP19-5, GRM7, APC2, PSMB8, LRRC3, SIM1, ACOT11, ENOSF1, RDH8, PROK2, GREM1, GPR183, WNT7A, CRHR2, BTNL2, WRN, MAS1L, OR1D2, CD1B, PTPRO, DEFB126, DYRK3, UNC80, KCNV1, CDK5R2, SGCB, RIT2, FOLR1, LCK, RAP1A, HIF3A, PON3, SLC5A8, IL36R, SFT2D3, DEFB123, AQP6, KCNC3, FOXJ1, VN1R2, MYOD1, KCNH7, RECK, IL22RA2, EVI5, SLC6A12, TAAR1, KSR1, HHATL, LEFTY1, IFNG, ALPL, GDPD5, GJA5, SYNGR2, FUT3, SYK, GPC2, TNR, COL8A2, SLC7A3, DCT, FIGNL1, CPLX2, CDCP2, MMP7, IYD, TSLP, FCN1, GPX7, ZSCAN1, MB, SLC7A10, IAPP, B3GAT1, MMP26, OTX2, HTR2B, TACR2, SSTR5, CFHR1, XKR6, CYB5R1, PHLDA1, LY6D, BOLL, GJB5, LMAN1L, LEP, ERG, FAM89A, TNNC1, RSPH9, FOXB1, LPAR5, PAQR6, PSPN, ATP2B2, ZNF107, RALBP1, INHBC, EIF5A2, HES6, CYP3A43, NOTCH4, LCE3D, CD9, SNX9, PAX3, IRAK3, DPYS, TMEFF2, HAAO, LHX1, HOXA11, COL11A2, HLA-DQB2, ADGRG3, ANGPT2, ACTL6B, IL17B, FABP3, SLC5A1, SLC26A8, KCNIP1, FAM174C, OTOP1, DLG5, FAM107A, TMEM92, ADAMTSL1, BACE2, P2RX5, DIPK2B, GLIS3, CACYBP, RUNX3, TAS2R13, SOSTDC1, DAPP1, HYI, SARM1, CPT1B, SLC18A3, RNASE2, JAM3, EMILIN3, SLC7A9, NLRP14, CBX2, ACTA1, DNASE1L2, TIMM13, XPNPEP2, CPD, TNFRSF1B, IL10RA, CXADR, EVI2B, GRIA4, DAW1, ACOT12, H1-1, ZNF671, TRPM8, PSG4, IL1B, FBXL22, VGLL2, SH2D2A, EGR2, CD244, TAL2, CATSPERT, CLIP4, PCDHGB4, CYP24A1, EDN3, GBP6, NOS1, CST5, CNFN, PCYT1B, HLF, GAS7, ALDOC, SCRT1, MYO3A, CCT8L2, CD1A, RGL3, GBX2, LCE1D, L2HGDH, TREML1, GRM4, ELF5, IL11RA, BEND2, LRFN5, CNGA2, ISLR, FXYD7, MTNR1B, SCG5, CTNNBL1, CD163, LARP1, PKDREJ, S100A9, LILRB2, SOAT2, HECW1, ETS1, FOXG1, DIRAS3, GPR83, DLX5, KIF5A, CFAP44, FAM222A, CD72, PARP12, ACVRL1, GPR75, PRSS2, HSPA12B, GDF3, SULF1, DAPK1, SNRPN, SRI, C1orf87, ETV1, FGFR1, LY96, DMBT1, EDARADD, LDB2, HOXD13, NCAM2, TRPM3, HHIP, KCNMB2, HOXA5, PARP6, IVL, LIMD2, AJAP1, EFNA3, OR6A2, IFNGR2, DLC1, PTCH2, UNC5CL, CLDN16, ENTPD1, KRTDAP, S100A16, DSC1, RARRES2, CALHM5, VSX2, RANBP1, BCAR1, DEGS1, MAGEA3, PKD2, CAMK2A, EPHX1, DIO2, NIBAN1, EPSTI1, ASGR2, SLC6A2, LDHC, APCDD1, PAK2, CATSPER1, TMC2, APOBEC4, HPSE2, KRT5, ALK, PYGM, PCDHB15, IFI27, PRTN3, PCDH8, BOK, S100A14, SPDYA, C3orf22, COMT, C5AR2, CSF3R, ADRB1, PHLDB1, COASY, KCNE3, CSDC2, SPRR2D, BHMT2, XIRP1, MAGEA12, DDR2, NLRP9, PTPRR, PRSS3, GPR88, SLC5A7, TUBB6, ABCA3, FAM13A, KCNC4, SLC28A1, LONRF2, RASIP1, LPL, BHLHE22, RASSF5, TRIM58, PTF1A, H4C6, FCGRT, CA5B, PGRMC1, PIP, SLC26A5, RUNDC3A, NEUROG1, BCOR, REG1A, ST6GALNAC6, XAF1, MNX1, MOXD1, EHF, SYNC, OR5V1, SOX21, ENPP2, C1QB, GSTM2, TAAR6, TBXT, MT1G, SIRAL2, GIMAP5, PHOX2A, NLRP3, BRD4, AQP5, THBS2, WHR1, COL5A2, BRAF, TMEM176B, GPT, NAGS, SULT1C2, GSX1, ATP5MC2, MIA2, BTD, RASSF1, ADORA2A, CHAD, EMILIN2, ATP6V0C, MOV10L1, SLC22A12, KCNB2, PLEKHS1, TMCO5A, CD226, BLK, SGCD, HTR4, KRT23, KMO, ZNF536, SPRR1A, MYL9, F7, FUT1, FFAR3, ADCY8, CRH, HBE1, CRNN, CXCL5, CNTN2, CTSG, CDH13, RUFY3, CD300LB, SLC5A12, C1orf52, CD8A, SRRM2, KIF24, SHKBP1, FUT2, PTP4A3, KCNK9, GJA4, UCP1, FAM3B, CDK5R1, PLGLB2, GHDC, EDNRB, NPTX2, GATA2, ZBTB48, LILRA2, NNMT, PHACTR2, KRTAP10-8, PLS3, MCHR2, LIPE, CCL7, LRRN3, HSPG2, SLAMF8, ADIPOQ, TOLLIP, PDXK, SERPINF2, CTIF, CHODL, ZNF436, CAVIN2, ZP4, DSE, OR7A5, MAP4K1, C3, SYN2, ANXA4, LCTL, TNFRSF17, CLEC1A, PDLIM2, ADAM12, PTPN6, GSDME, STK33, SHANK2, GDA, TCAP, PRICKLE2, BAK1, HPCAL1, PRAC1, PRDM16, EFCAB3, SLC13A3, BTG3, GLRX, CCKAR, SPSB4, MT3, SLC10A6, MMP14, RGS14, DUS4L, ABO, HNF1B, SPRR1B, LAMB3, APCS, AEBP1, SLC2A14, ATP1A2, HTRA3, FBXO6, KLHL21, CYTL1, LCE4A, FOSL1, FANCG, P4HA3, OR7A17, PPP3R2, FSHR, LHFPL2, RXFP4, ZNF266, ZNF132, SOCS2, BBLN, HCN4, CFTR, A1CF, TINAG, PRKD1, GINS2, GCNT4, SH2D4B, SPP2, PRKCG, AGPAT2, PYHIN1, NUMBL, NLRP5, FSBP, LAMA1, H2AC15, TAFA4, SFRP4, CD40, MARCO, HOXD4, CFAP107, HTR2C, NGF, KCTD12, SCGB2A2, CD53, ZNF710, PKIA, DNTTIP2, MPI, RFLNA, TPO, HOXD10, DMRT2, ANKRD45, PER3, CIDEB, NKX6-2, ORM2, CRMP1, PRPH, PTPRN, ABCA8, ELN, CNN1, KRT4, FBN2, SNCG, CSTA, WFDC13, DRD5, TNFSF4, LILRA1, PDE3B, ASPHD1, KLF3, WFDC11, OR3A3, MGST1, KIR3DL1, RCN3, CIMAP2, SERPINB3, CPA1, DIO3, SIGLEC7, GJD4, SMPD3, OR12D3, RASSF2, TMEM147, CNTFR, GFAP, CLDN19, DNAJC5B, RNASE3, SRD5A2, KIF5B, GRIN3A, OR2C3, XCL1, ZBTB18, CTSK, PTGS2, H4C13, SLC25A18, UCN, TNF, S1PR3, PPP1CC, BCAS1, CPNE7, SEMA3B, FSHB, RYR2, ZNF232, PAM, CLDN15, ADRB3, KIT, CD200, A4GALT, SH3TC2, OTP, TXNDC15, ALX4, HYAL4, OPRK1, GIMAP1, MAPK13, SLC9A3, RBFA, TRIM15, SLC18A2, CBR1, USP29, TMEM101, UGT3A2, LIME1, SERPING1, KCNK12, OSBPL7, SOX11, JOSD2, HOXB8, NGFR, FAM20B, VNN1, GALNTL5, ISL1, YPEL4, MAB21L1, DYNLT5, CDO1, ACER1, ST8SIA2, CPT1C, ADGRE3, PAX7, KISS1, POMC, H2BC17, SIRPB1, REEP6, LCAT, IGFALS, RASGRP3, PTPRN2, SLC17A8, EFEMP2, EPN3, CLIC6, SNTB1, SLC15A2, HOOK3, S100A3, TRHR, RGS17, PCDHB5, WT1, PROKR2, CELSR3, TICAM1, WRAP73, DSC3, CASP1, ESR1, CUL7, IFNW1, RAC3, COL1A1, TNS1, WFDC6, CNTNAP2, SFRP5, MSC, LRP5, ZFP42, CHGB, CACNA1G, PNOC, CXCL6, GPR62, TTC22, VCAN, ELOVL3, PLAU, DEFB106A, ATP4B, PRG2, CRCT1, UAP1L1, CMKLR1, H3C4, GPC6, ITIH4, ADRA2C, CYTIP, SLC24A2, UHRF1, MYLK, TM9SF4, HBA2, SKAP1, CST4, PRLHR, MIA, HOXD8, MYO1A, GATAD2B, PIERCE1, CLEC11A, TLL1, SLC15A4, ZNF532, CNNM1, FOXE3, BTG4, STMN2, CPNE8, PGBD5, LMO3, TNFRSF18, CDH6, SLC25A10, CRYGN, CHRNA6, KCNH8, SCGN, NPY, SLC2A10, ZNF177, AHSG, SRRT, PLEKHF1, CLEC2A, SCOC, CLEC10A, IPCEF1, UROS, RIPK3, RNF8, PRODH2, CD34, NAPRT, CYRIA, COL14A1, ZNF514, CCRL2, FBXO44, CST9L, LAMA3, SLAMF7, ANXA13, TAL1, MORN1, FAIM2, GRM8, FFAR2, INSL4, GJB2, NXF2, SIGLEC6, SOX8, TWIST1, NCR1, ZNF385D, GALNT5, GALR2, RPF2, GNA15, PRRT1, CIDEA, FBXL5, CLXN, UNKL, SELENBP1, PPP2R3A, CSRNP1, LCP1, MAGEB4, HOXB3, C1orf35, ZNF577, FBXW10, NLRP10, OR2W1, FABP5, SYNGR3, NAV1, NFAM1, HLA-A, TNNI3, KCNJ10, TIMM10B, SLC22A11, LRAT, RAB22A, SLC39A7, FBXO2, HRH2, SSTR4, CDH26, CDH12, ADORA1, SLC2A2, TMEM74, FOXD3, INPP5B, C1QTNF5, DMRT1, C19orf33, RAB4A, CARD9, PDPN, CNRIP1, GYPC, POU3F2, ELF3, C14orf39, C9orf78, SDC3, MRPL28, CDH4, PTPA, HMGCL, KCNJ13, NEFM, HOXB13, PLTP, HOXA13, PAX5, CSMD2, FMO2, PRSS55, PRDM14, TAGAP, ZNF80, HOXA9, RHOJ, OLAH, CLDN6, GAD2, HOXA1, RIN2, TMEM59, H3C8, CPNE6, EGLN1, LCE1B, CCL14, MACROH2A1, VIM, CHI3L1, NPVF, DGKI, SYT3, REG3G, CD37, BLVRA, SOX17, KRTAP15-1, CFHR2, IL12RB2, OSR1, CD69, LGI1, NES, SIRPB2, ANKDD1A, IL4I1, H3C6, TLCD3A, CCL4, CBFA2T3, GJB6, TMPRSS9, PDLIM4, ZNF677, SLITRK3, ALDOB, BARHL1, TNNT3, UCHL1, PALM2AKAP2, KCNB1, BPIFB4, SYNE1, C1S, LCE2B, MED13L, DOK5, CSF1R, NETO1, LTV1, EGFL6, ICAM2, COL9A1, KRTAP6-2, TPM3, LCN15, KCNJ6, CDKL2, MYO1B, ETNK2, GDF5, PLA2G2A, PPP1R17, CLIP3, SCNN1A, GCM2, DLG2, COX4I2, MMRN1, ZNF662, PKN1, HSF4, MBTD1, OR2S2, KLF11, PCDHA13, FARP1, DCC, NEUROD2, DPP6, FCGR3A, TECTA, ST6GAL1, ANKRD40CL, HOXC8, CD84, CYFIP2, COLEC11, DUSP22, PNLIPRP1, SCNN1B, RRM2, CILP2, ABCG1, CPXM1, TNFSF18, MLNR, GATA5, DAB1, LRRFIP1, H3C12, HDAC9, PRKAR1B, SPDEF, ASB16, RAB11FIP4, ASIC4, ATP8A2, SIX6, SACK1A, KRT1, CUBN, FBXO17, F10, SLC1A2, FAM180A, LCT, ACADL, ARHGAP4, FZD2, SMAP1, OPCML, TFAP2E, RELB, BUB3, C22orf23, PLXNB1, LPCAT2, KLK15, SPARC, STEAP4, MAGEB6, MEGF10, TREM2, MLXIP, RAB31, PDE4DIP, NRSN1, PENK, GRID2, PSD3, TRIP10, OPRM1, EFS, BEND7, WDR83, ZIM2, POU4F2, SIRPD, ANXA9, SPAG7, ADCYAP1, ADAMTS8, CLCA1, C6, TPM4, IL23A, PABPC5, FAM107B, PFDN2, ALDH1A3, CLTCL1, PRSS1, KHDRBS2, GDAP1L1, FOXA2, LGALSL, FCN2, HAMP, FCRL3, OR10H1, COMP, CCNA1, ACP5, ASCL2, ZNF454, LAPTM5, CNTN6, CCDC197, CLEC14A, HOXD11, CYB5R3, HBG1, EGFR, CEACAM6, CUEDC1, ANK2, CASP8, TNFRSF10A, MAGEA1, CCDC80, TANK, TMEM176A, GPR132, P2RY11, FLG, BDKRB1, ITGA8, FGF6, LRRC15, DIO1, GET3, MYADM, ZNF366, RPL31, ARX, NLRP8, PCDHB3, ALOX15B, BNC2, PCDHAC1, IGF2BP1, KLF14, FZD9, CCL11, GPD2, HTATIP2, UTF1, SCN3B, ZNF804A, HEYL, CDC42EP5, HJV, PCSK6, LYN, SCN2B, PCBP3, OLIG2, SHC3, SLC13A5, RDH5, ABLIM1, EOMES, ETS2, UCK1, SSUH2, KLK3, CORO6, ZNF154, PAX1, ADAM23, PODN, MDFI, PRB2, LAMA4, LACTB, MCF2L2, ALOX12, RASL10A, WFDC12, SECTM1, ILDR1, QRFPR, BPI, CFB, SLC6A15, MMP19, GABRA5, HAPLN4, NRIP2, COG2, GPM6B, MFSD1, MT1A, PROCA1, SERPINB13, ASTN2, TRPV6, P2RY6, BCL2, NBPF15, GLT1D1, KCNQ1, LEFTY2, GABRG2, SLC16A4, CALCB, CST7, FLRT2, NTRK3, S100P, SDR16C5, CKMT2, PPIE, IL1A, FERD3L, LGALS3BP, HSPB8, SLC1A6, DNM3, TMPRSS6, TNFRSF11B, CDH7, FOXI1, PI15, TDRD5, PITPNM2, TBX20, IHH, KLK10, SGCA, GJA10, PIK3C2A, RXFP3, GATA4, KCNH4, GRIA1, H4C9, PAMR1, CRTAM, PCDH12, WFDC1, DEFB125, CX3CL1, CD80, AHSP, MMP11, SLC43A3, KIF12, GP2, ZIC1, MYH1, KCNIP2, KRT6A, NEUROG3, IL21R, AGR3, DPYSL4, SOX14, SSX2, ALOX5AP, CCDC177, GIPC2, SLC35G2, ZBTB7B, HCRTR2, FSD1, FAM135B, PPFIA2, CXCL17, RBPJL, MAGEA2B, KCNA5, TACR3, OR1F1, PATE2, RABGEF1, LPO, ADA, EXTL1, WNT10B, TAC1, SELL, ISL2, TBX19, CCN5, HOXD3, NELL1, PDGFRA, PARVG, GSTP1, LCE3C, CETN1, TTC23, NINJ2, NPSR1, SLC10A4, BPIFB2, NPAP1, CDSN, KCNJ16, TRIM29, FOXL1, HOXA4, CEACAM7, CXCL12, MRPS18C, PATE1, GALR1, ASRGL1, SCGB2A1, ACOX2, NCALD, SCN4A, CAPN9, EPHA1, SPACA3, NR3C1, CALY, CACNA1A, MAK16, RGS7, ZNF667, RUNX1T1, CRABP1, RLN2, CERS3, BTBD6, CPXM2, FNDC7, ASB5, ALDH5A1, FGF2, CDH9, OLFML2A, PCK1, CCND2, NID2, FEZ1, SLC6A3, CARD11, MACF1, BICRAL, HBB, ALKAL1, TNFAIP2, TNFSF13B, TMEM204, SPIB, ZNF445, PYY, DEFA1, SPAG6, KIAA1191, RHOH, TMEM116, ZSCAN12, ZDHHC3, HLA-DPA1, OR5I1, ST6GALNAC1, CTPS1, TAGLN, SLC35F3, KRTAP8-1, P2RX7, MYH4, CELF3, LCP2, NSG1, ZNF22, RAX, PRR3, MGST2, JAK2, CDCP1, CEP15, PSCA, CPQ, COX7A1, ADRA1A, PDE9A, MTNR1A, SPATS1, CHST3, CD1E, CCDC60, CCDC198, IZUMO1, LMOD1, HOXA7, LYL1, OR7C2, ADGRD1, CRYGC, SHISA4, SYCP1, SERPINA12, SYCP2, ALDH1A2, SEC14L4, NOX4, CHRDL2, ALOX15, PDCD1, FCRLB, PDPK1, PTGDR, PROM2, SETBP1, TLX3, MUC1, FCRL2, AKR1B1, PRAP1, MYT1, FCGR1A, KCNC1, DOK1, STAT5A, SERPINB12, ARAP3, CYP4B1, GHSR, POPDC1, FOXL2, CD248, L3MBTL4, DENND2D, LILRA4, RNF126, GPR27, TMEFF1, GNAS, PEPD, F2R, PLAT, RGN, ZNF300, TMEM129, DAB2IP, RFTN2, MRGPRX2, ACKR1, TMEM100, SLC29A1, NDRG2, MYF5, ANGPTL5, GBP4, KLF1, SCRG1, TRIM49, SCN7A, RELN, SFRP2, LRIT1, SORCS1, SLC19A3, MFRP, BICDL1, PRKCB, STRA6, PI3, RIMBP2, PDGFRB, KRT19, STAC2, KCNAB3, LRRN2, TRDMT1, HSPA2, ELOVL1, EPDR1, SYN3, KRT16, RETNLB, POU4F3, DMPK, C1QA, SLC22A16, SPOCK2, SMCP, PSKH2, GLP1R, LY9, RNH1, ABCG4, MLH1, DEFB103A, FGF11, TOX2, TBX5, COL1A2, OR1G1, FCRL5, IGFBP7, GRM1, KCNA6, LRG1, EMILIN1, HLA-DRA, PKP1, HOXD12, PDX1, MMP2, CAMK1G, TXNRD2, IRF8, NTSR1, TP73, CARD19, FOXF1, SCUBE3, HDC, CRIP3, KCTD4, CRYAB, TRDN, CHST4, CARTPT, RYR1, MADCAM1, SNX33, HYAL2, GTSF1, DCST2, SCTR, TCF21, CNTNAP4, KLHL6, HRH3
Column: emmm0003-0726-SD5.xls-Data_20_Methy_30_Pat-SYMBOL
Caption: and a ‘validation set’ of 125 samples (8 normal and 117 IDCs; Fig 1A; **Tables SI, SII and SXV**)

Paper: PMC3377115 (part 3 of 3)
